Paper: PMC8973469
Gene lists read by software from the paper's tables and supplementary files (Rummagene). Names were converted to human gene symbols, whatever the organism studied; row order is not kept.

Column: peerj-10-13201-s004.xlsx-positive_genes-Query
Caption: no negatively correlated genes (R < −0.5 P < 0.05) were found in LIHC (**Table S1**)  S100B co-expressed genes in LIHC  Click here for additional data file
Genes (518): DGKA, FPR1, FMNL3, ACAP1, MNDA, GZMA, HCK, JCHAIN, EBI3, FUT7, ANO9, SP140, FGD3, CMTM7, GNA15, TASL, SAMD3, NFE2L3, HCLS1, IL2RA, ZNF831, CLEC12A, ARL4C, CCL4, VIM, TSPAN32, RTN1, CD79A, IL21R, MMP25, HACD4, SYTL3, C1QB, ARHGAP9, SIGLEC10, HLA-DMB, TMC8, CD40LG, CTSC, TMEM71, GAS7, KCNQ5, KLRK1, DUSP2, STK10, ARHGAP22, TIGIT, ADAM28, CD4, MAP4K1, CALHM6, C3AR1, CXCR6, C1QA, COTL1, SFXN3, CRTAM, TNFAIP8, SLAMF1, GMFG, HLA-DQB2, CLEC2B, CD6, C1orf54, CLEC4E, MICAL1, CD180, CHI3L2, LCP1, SPHK1, ATP2A3, UCP2, PLAC8, CD48, DCANP1, LPAR6, APOBR, BCAS4, LY86, GZMK, GMIP, SLC9A9, EPB41L3, BATF3, PTPRCAP, ICOS, NLRP3, CCL19, C1QC, CEACAM21, TRAT1, BCL2A1, CD69, PYHIN1, CMTM3, DSE, LAPTM5, IMPDH1, LAMP5, PILRA, C16orf54, CYBB, ARHGDIB, PARVG, CD3G, CD247, GSTP1, JAK3, S100B, FLT3, HLA-DRB1, SYTL1, PTPN22, GCSAM, CCL4L2, GAPT, HDAC7, STK17B, KCTD12, PRKCB, SIGLEC7, ABI3, TM6SF1, ARHGAP25, MS4A4A, TCL1A, CD1B, CCL5, MYO1F, TGFB1, SDC3, CCDC88B, SLA, CCR5, EVI2A, GPR132, DOK2, MCOLN2, SASH3, IL1B, GLIPR2, CD53, THEMIS, PBX4, IL16, CYTH4, GPSM3, LY9, CARMIL2, RGL4, PLEKHO2, TRERF1, LILRB1, LGALS9, FCRL2, AOAH, PIK3R5, SLAMF8, EVI2B, FGL2, SLC25A53, FCER1G, JAML, IKZF1, FGR, ADAMDEC1, VOPP1, LOXL3, PPP1R18, CD80, TLR7, PLEKHO1, LAT, ARL11, ARHGAP30, LILRB4, IL10RA, RELT, CAMK4, MAL, PCED1B, ALOX5AP, PTPN6, LPAR5, RHOH, TNIP3, FCRL5, FCGR2A, AIM2, IRF4, MEI1, PLA2G2D, SLC7A7, CD37, P2RY6, CD72, KLRB1, PLD4, CELF2, IQGAP1, CD52, LAIR1, CD101, FZD2, ADCY7, CSF1R, ADGRE2, LYL1, GBGT1, TNFRSF8, GNG2, PRKCQ, IL18RAP, SPIB, FGD2, SIDT1, AIF1, ST8SIA4, TESPA1, LGALS2, CD83, CD207, PDCD1, HLA-DPB1, CD84, COL8A2, CD70, CSF3R, ZBED2, SEMA4A, TNFRSF17, PRAM1, WNT10A, CMKLR1, DOCK2, CLEC7A, CD74, TLR8, HK3, MTHFD2, ZAP70, P2RX1, SIRPG, ORAI2, ELF4, FPR3, HLA-DQA1, GPR183, IKBKE, LSP1, NCF2, HLA-DRA, SEMA4D, SH3BP1, MFNG, BTK, GPR65, RAB42, SFT2D1, RASGRP4, ZBP1, S1PR4, FAM78A, GPR84, ZCCHC18, ASB2, GATA3, CARD16, PTGER4, CEACAM4, NCF4, CD2, SH2D2A, PLCB2, IL22RA2, CD1C, OSM, PLAUR, GPBAR1, LILRA4, CD96, LPCAT4, TBC1D10C, CXCR5, SPN, INPP5D, LILRA5, RASAL3, CD300C, DPEP2, MMP9, LST1, FXYD5, SIGLEC5, CYBA, TRPV2, PLEK, TMSB10, P2RY13, RAB33A, CTLA4, SLAMF6, CCR7, DNAJC5B, RAC2, MS4A6A, NCKAP1L, KCNN4, LILRB2, VASP, S100A11, BASP1, S100A6, RUNX2, PTPN7, CXCR4, OSCAR, THEMIS2, MMP12, SNX20, CLEC4A, CD79B, CCR2, ITGB2, STAC3, ITGAX, NCR3, LCK, TNFRSF18, LILRB3, PRDM8, RGS2, PTPRC, EMB, TIPE2, TNF, EMILIN2, RUBCNL, HPSE, PDE6G, HLA-DPA1, CD1A, GPR171, RIPK3, TBXAS1, OTULINL, PLB1, HLA-DOA, SNAI3, MYO1G, SH2D1A, LCP2, SELPLG, RASSF2, IL12RB1, YPEL4, SPI1, FCHO1, DEF6, ARPC2, CXCR3, TRPM2, HAPLN3, GAL3ST4, KLHL6, CARD9, WDFY4, CYTIP, SAMSN1, TYROBP, DAPP1, CD8A, FUT8, PSTPIP1, CCDC136, INSL3, APOBEC3C, AMPD3, IL4I1, PLAU, HCST, PNOC, FMNL1, ST8SIA1, P2RY10, GPR55, LAT2, DOK3, ITGA4, HAVCR2, GPR18, VAV1, UBASH3A, CERKL, HVCN1, DOK1, ITK, CRIP1, WIPF1, ERMN, CORO1A, ARHGAP15, TBX21, NFAM1, IL2RG, GZMM, CD8B, FPR2, BATF, TAGAP, PTAFR, CD300LF, TNFRSF13B, POU2AF1, C1orf162, TRAF5, KCNK6, AXL, BIN2, CST7, ADAP2, FCGR1A, GAB3, SRGN, CSF2RB, GPR68, PRDM1, CD3E, CD86, CD200R1, CCL22, TRAF3IP3, SLAMF7, BTLA, WAS, LTA, STAP1, LTB, MARCKS, MOB3A, GNGT2, SLC37A2, SIGLEC1, MS4A1, CD33, EMP3, PIK3CD, RCSD1, FYB1, IL2RB, SYK, RNASE6, NLRC3, ENTPD1, CD300A, RAB31, PIK3R6, SCIMP, CLEC10A, MRC2, CARD11, POU2F2, NLRC4, APOBEC3G, HLA-DQA2, RGS10, CIITA, S100A4, FCN1, IL18BP, UBASH3B, VILL, ENO2, CD27, SIGLEC9, CCR1, GBP5, ALOX5, IL18, LFNG, FERMT3, LIMD2, BCL11B, SPOCK2, PTPRO, HLA-DQB1, GALNT6, ABR, TIFAB, RUNX3, LRRK1, FCMR, NCF1, GNB4, PTGER2, RGS1, ARRDC5, IGSF6, CR1, MS4A7, MILR1, RASGRP1, SLA2, TFEC, IPCEF1, CD5, JAKMIP1, CD3D, CD1E, DENND3, CHST2, MPEG1, APOBEC3D, TMC6, TNFSF13B, UNC13D, SIT1, ADAM8

Column: peerj-10-13201-s005.xlsx-hypoxia_and_S100B-gene
Caption: and associated with S100B expression in HCC (Fig. 8A). These genes were showed in **Table S2**  Hub genes between S100B co-expressed genes, hypoxia response genes, and SHIF-1α co-expressed genes in HCC  Click here for additional data file
Genes (53): RUNX2, ANO9, CAMK4, LILRA5, LILRB4, PIK3R6, PTPN7, CD52, OTULINL, SIGLEC5, ARHGAP9, LAIR1, PARVG, FGR, CXCR5, LAT2, TCL1A, GPR132, CD300C, ZAP70, IL16, GAPT, PIK3R5, KCNK6, IMPDH1, LAT, CMTM7, TNFRSF8, CSF3R, ARHGDIB, AMPD3, SDC3, FCRL2, FCN1, TMC8, SPIB, MAP4K1, FGD3, C16orf54, MEI1, C1QC, STAC3, ORAI2, SIRPG, MYO1F, HLA-DQB1, SYTL1, HLA-DOA, SLA, PLA2G2D, RHOH, CTLA4, FERMT3

Column: peerj-10-13201-s005.xlsx-S100B_and_HIF-1a-gene
Genes (34): CLEC7A, FMNL3, MNDA, PTPRC, HACD4, RCSD1, SAMSN1, PLAU, TFEC, ST8SIA4, STK17B, TASL, AMPD3, ELF4, ITGA4, PTAFR, TAGAP, CD84, RTN1, ALOX5, FPR3, FUT8, UBASH3B, GNB4, LRRK1, TRERF1, ADAM28, APOBEC3C, TM6SF1, IQGAP1, PPP1R18, KCTD12, RAB31, RUNX2
